Source: Rummagene, which extracts columns of genes from supplementary tables. Genes are given as human symbols even where the study used another organism, and not in the table's order.

Genes (626): AFP NR2C2 TMPRSS15 S100A9 VAMP1 PPP1R15A ALB SLC27A6 GOLGA1 FDX1 LITAFD OR51I2 SHROOM3 SPSB2 RINL POLR1A MYOT THBS1 FAT2 PDCD5 DIS3 ABCB8 PCDH20 MRM2 NAA80 UCKL1 COX15 OR7D2 HINT2 RBM11 PARL CNBD2 YBX3 PLPP6 HIF1A MAP3K20 NRN1L EFS GLIPR2 PARD6B RASGEF1A EMC1 PRRC1 TSSK3 OR8A1 NDUFS6 ZNF511 FAM177A1 TMEM126A NOP2 ZNF140 NAPSA GCH1 BAK1 TSLIG3B POLR2J ZNF18 RNF222 DERL2 DPH3 HEPHL1 ZNF729 IER5L MMP21 DECR2 TNFRSF18 NANOG CHRDL1 DDOST UQCC2 STRIT1 KDM8 RAB42 PCDHGA12 VPS11 OLR1 PIGG CMTM2 OSGIN1 MYOCOS SLC9A3 SPACDR PARG SPATA3 SLC52A2 GLOD5 POLR2L KCTD6 USP17L7 CFP TMPRSS11F KRR1 RP1L1 MFN1 METTL25 SPDYE3 PSMC4 YRDC RNASEK C12orf60 RTL1 LRRC72 SOD3 RBM3 IGIP SGSM3 DIO1 SLC35A4 THAP5 LTBP2 TOX4 TMEM161B MCL1 TFIP11 R3HCC1 LAMP2 CAMSAP2 ART4 SYCE1 PCDHGA3 UBQLN2 KCTD18 HPS5 SUCLA2 SMG8 TMEM53 SAV1 SERBP1 C11orf42 RBMX2 MEIOB RHAG ZNF41 TERF1 ATG4D GAS2L1 NAA15 HSPB8 SPTSSA MED31 LLGL1 BTAF1 THNSL1 CORO1B LMNTD2 SGSM2 ABI2 CEACAM1 C8orf58 MED14 RASGRF2 KRT8 DHRS1 TRIM6 GUCY2C JOSD2 MS4A3 TP53TG5 SMAD4 CBX8 HVCN1 MLN ATG5 ASCL5 COQ10B ZNF705A PGLS ALOX12 PPIL4 CYP4F12 GNRH1 ACOT2 CGA JUND KBTBD3 SLC4A11 EGR1 ZNF98 COMMD8 SPINT4 GSKIP U2AF1L4 PROB1 INSL3 TZMP1 SELENOS TIMP3 HCFC2 CAMK2A FAM151A PRELID1 CASQ2 ASB6 ARMC12 DUT YIPF5 OCEL1 SCFD1 TIFA NUDT7 GRK1 CCDC117 EIF2B4 TIGD6 MED18 MINPP1 PPP4R1 SLCO6A1 SFT2D2 MRPL50 NFE2L1 BLOC1S4 CHD1L NMB ZNF121 ARL5B DMRTC1B REM2 RFESD TPO PEX10 SAA2 GYS2 BUD13 HYKK TAS2R30 FYB2 ZNF595 PJA1 SLA2 TCEAL3 JUNB TCEAL8 TMEM213 NUDCD1 KLRB1 PET100 HMX3 PFDN1 CP PLG SAP30 SLC22A24 SMIM10L2A TNFAIP6 KDM4C IER3 DUSP2 TAP2 PANO1 SPARC PNLIPRP3 PHF13 PSCA ATP13A4 LARP6 TRMT112 LIPT1 EGR3 SLFNL1 PSD4 ALDOC BAP1 LASP1NB PCDHGB3 SLC28A3 DHX36 NUTM2E CSRP1 KLK8 ALKBH7 MYCBP OBP2A ERVH48-1 HRH4 PDK2 SLC35B1 MALRD1 TGFBR3L THPO PSMD6 ATRAID RIC8A MAPRE1 COX20 SLC35G5 TMEM219 CBX7 LAMP5 IRF7 YOD1 ALAS1 SLC22A11 NT5DC4 SYT13 NES YIF1B ADAM18 IMPA2 SPATA22 LAT ACTB CD6 CGB7 MCUB ZNF503 XAGE3 UQCC6 TSPYL2 SH3TC2 ANKLE1 USP6NL SLC46A3 MRPL36 PTGS2 APH1B EPOR CX3CL1 RPAIN GRK6 SLC16A4 TREH CHMP6 CLEC4M EEF1AKMT3 ARHGEF35 SLC52A1 FBXW2 METRNL PDLIM5 GGCT SLC51A YTHDF1 PEX16 SDF2L1 ZBTB33 DPY30 MEAF6 CDK2AP2 VMAC SPMIP8 PMM1 ADM5 ARSI IFIH1 ETFBKMT ANKRD49 ELF1 MAP3K6 TUBGCP4 LSM10 AKAP11 ZNG1A TMEM63A MRLN ALG10 CCN6 SS18 TAF6L SLC28A1 BNIPL DSC3 MORC2 PNPT1 MTX3 C5orf63 ZSCAN20 MTMR10 PFKFB2 MOGS FAM168B JUN MUL1 HFE BET1L SFTPB P2RY11 RNF32 MRFAP1L1 AQP11 FAM50B TPD52L1 CDPF1 DCDC2B CKMT2 ARHGEF5 MCTS1 PKD1L3 KLHDC9 MTIF3 PP2D1 KLHDC2 ZNF646 LLPH TMEM9B MUS81 BRD2 USF1 NOA1 IL17RB YTHDF3 TIMM21 CIART MFSD8 ARHGEF33 COG5 CLDN7 MFSD12 ZNF468 FAM8A1 ATF7IP AGBL3 BANF2 HSD17B1 PSMC5 C11orf24 GBP1 UPK3BL1 MORC4 RDH14 TTC22 LAMTOR2 C3orf38 PRMT9 PYROXD1 RBMXL1 SERTAD3 COXFA4L3 RARRES2 TRAPPC3 SLC3A1 RNF212B EED TMEM70 NSMCE3 AARD SPP2 ZSCAN22 OPN3 SRA1 GCSH ZKSCAN7 RRS1 AP5S1 TMEM54 AZI2 ZFYVE26 CCDC42 ADAM20 TRIM29 GPR18 EEF1E1 STRA8 PAEP TFB2M SNX21 RPP25L PCDHB9 TPRA1 UTP15 LRRC1 LHX1 ZMYND11 TM7SF2 SNX14 SLC7A10 LIN7B EPHX2 ZNF649 GNG10 CLEC2B TNFRSF17 GGPS1 DEPDC4 CALR LURAP1L SNURF RS1 PGM3 SPINK13 KRT7 FOSB WRAP73 RPUSD2 ASTL USP50 BTG2 EZHIP DNPH1 ZNF672 KHNYN AP1M2 CCN2 TTC8 NFS1 IQCF1 TOB1 DCLRE1B ANAPC10 SRPRB KCTD4 TBK1 C6orf62 DNAJA2 RANBP6 SPHK1 ZAR1L SF3B4 RCOR3 AGAP4 PLSCR3 ASPG NR1D2 CDKL2 ITGB7 EMC7 ERI2 ARMS2 SYCE3 IER2 RBMXL2 HSPA5 OAT OAZ3 TUBE1 PPM1N BRD7 MYO18A POLR2C KLHDC8B IPO5 TSPYL6 ZNF484 PSMB10 GLMP TMEM198 SOSTDC1 ATP5MF DSG3 GOT2 CIMIP7 CCDC71 TBC1D3D ZNF527 HERPUD2 ATF3 CYP4A22 CHI3L1 CHMP2B SLC39A4 KLK11 TSEN34 NAAA CCDC121 NBPF26 PYCR1 CCR9 ZUP1 SLC16A3 ZC3H11D TP53I3 CCDC90B ANTKMT MTNR1B ZNF177 FEM1C ACSM2A FUNDC1 MEX3C C19orf53 REEP6 MAGOHB PCM1 WFDC11 ZBTB22 SLC6A4 HSPA1B NCBP1 MRPS34 TPMT SERINC4 B3GALT1 BRMS1 DNASE1L1 KPNA3 MYADML2 CNBD1 IFNK MRPL41 CPSF4L TMEM14A MCM9 GTF2H3 IFT20 SLC31A1 SNX2 PLGRKT ELK1 LYG2 ZNF233 C14orf119 LEMD1 OGFOD2 LNPEP GTF2B NTN3 B3GALT4 PCID2 DOK7 CSNK2A3 RPL38 RGPD5 ANGPTL7 PTPRU RMND5A GPANK1 ZBTB5 CCNL1 HOOK1 LGR6 LRAT EIF2B5 SLC12A8 EIF2AK4 FUT2 SPACA1
Column: 41593_2026_2432_MOESM2_ESM.xlsx-Supplementary_Table_2-Unnamed_32

Genes (917): HGFAC GOLGA6L9 DLL3 WDR49 KIF21A POU4F3 RGS12 PKIG CKMT1B KCNV1 TNIP3 METTL15 CDC25B CKMT1A CTR9 ZFP2 PLEKHM1 KRT77 DUSP18 TBL1Y OLAH ZSCAN5A CCN5 APOH DCLK3 UBE2Q2 PCSK5 SLC9C1 CLTCL1 DNAH9 KIF9 CLEC18B CDH24 A1BG PJVK PLPPR4 DLL1 TMEM266 LNX2 LIPG TMEM232 ERFE SLC7A6 TTLL9 TMPRSS3 LRRC20 DNAH5 ARHGAP39 OR7A5 CFAP90 DNAAF3 ZNF273 CFAP126 RIPOR2 CCDC93 DET1 FHIT DNAJC5B DPH6 CUBN CAP2 SNX29 MORC1 RIBC1 RGS3 SYN3 SH2D4B IFT57 GPSM2 JMY FBRS CEP152 TRABD2A THBS4 C19orf84 TGM3 CCDC24 EBI3 THBS3 ABHD16A INSYN2A TBX4 TTC34 SOX2 LBR C1orf167 ORAI2 ANKFN1 RBMXL3 TTF1 KCNA5 SAMD15 CCDC197 C19orf18 NXF2 MLF1 ZXDC ATPSCKMT MAGI3 IDH2 TJAP1 ASIC4 ABCA6 NME6 SPATA31G1 C4orf50 DUSP10 CDIP1 MAP1S CRIP3 ISX MNS1 BDH1 DNAJA4 METTL24 MAP2 AK9 MEAK7 KNCN DRGX TSKU TRIM14 RABEP2 MINAR2 BMAL2 GOLGA8T PHTF1 PIH1D2 WASHC2C PRR35 SAMD14 SPAG1 MAPK12 AGPAT3 SPATS1 MSC ZBBX TST MSANTD1 KCNS2 GALP CXCL14 FARS2 DNAH17 SETD4 CCDC146 FABP12 RNF128 HNF1B TTC5 PROK1 SPMAP1 KATNB1 LRTM2 GPR68 C22orf23 HS3ST5 ENTPD5 PDE6D IQCH RAB26 NIM1K HPD INO80 OR56A3 SNTG2 WFIKKN1 C10orf67 KCNMA1 RETNLB FGGY KIF6 DXO VSIG10L2 GPATCH2 CXCL13 PPIP5K1 TMEM33 SFXN3 LY6G5C DIXDC1 EFCAB6 ULK4 CRHBP DHRS7C CLCA1 TBX2 HSH2D KLRD1 RBP2 SLC25A48 TCP10L GNG14 MYO7A TMC2 RSPH6A TNNI3 THUMPD3 KATNAL2 DNHD1 CFAP221 DUSP14 ATXN7L1 DNALI1 GAGE10 PRR7 ZNF341 ANKRD24 SAXO2 CHRNA9 HSD17B8 SAG CATSPER2 MED12L MYCL CHRNA10 NFE2L2 SCGB2A1 CCDC175 C1orf185 LMO1 CLRN2 ALDH5A1 LRRC43 TEKT4 MUC4 ZNF8 GFI1 MTUS2 LIAT1 SLC34A3 SORCS3 IMP3 FSIP1 SNORC TEX9 ASB17 KCP CSPP1 PDE4C DNAI1 IFT140 SLC17A8 GPR4 HAPLN4 MAPKBP1 TEX26 MARVELD2 F8 NOD2 NAT14 SPPL2B REM1 COX7A2L MKRN3 DAGLA RAB15 SEMA6C SHC1 SSTR3 ADORA1 RHPN1 GPAT3 KIF19 TRIOBP MAP2K5 PPP1R16A RPEL1 GIPC3 FCRL1 PIM1 EFCAB14 STBD1 KCNU1 RAVER2 GNRH2 LRCH3 CFAP157 MPST CCDC39 TMIE DPCD RPP38 DRC9 TMEM114 USP43 PPP1R7 AGBL4 CEACAM20 CDH22 SMIM14 PLCH2 SPATA45 SPINT2 DEGS2 WWOX RTN4RL2 CETN2 IL18RAP TTC29 SMIM5 SMKR1 ANXA13 ZNF487 KLHL32 EFHC2 ERICH6 DCUN1D4 CHST10 KY PDZD8 KCNF1 ICA1L SPEM2 SIDT2 STPG2 CEL NRG4 ANKRD66 CCDC191 NWD1 ANXA4 SLC37A1 RPGRIP1L SLC7A14 NOXRED1 CYLD CLPSL2 LRRC10B MPP7 OR10A2 VN1R1 NXF2B TOX2 C5AR1 NEBL CDHR1 BTBD17 ZNF497 PLSCR5 GALNTL6 HSD3B2 NARF RAB37 RXRB FOXN1 LONRF2 CIMIP2C MYO3B PRUNE2 SOAT2 C15orf61 RGS22 C22orf42 GLP2R IRX2 MEP1B SLC7A4 C14orf180 NDEL1 XIRP2 MTMR11 GHRH BIK ADAM8 KSR2 DNAH11 WDR38 DENND6B HSPH1 FNDC9 LRBA SLCO3A1 RC3H2 SKOR1 TWF2 WASHC2A LRRIQ1 ZMIZ2 UNC5A GLT6D1 IFT88 LRRC56 NME1 NME5 PRTN3 UBFD1 CDCA7L TTC16 ECRG4 IMPG1 C8orf34 CEP41 FUT4 SPATA17 ANKRD22 RNF224 USH2A CFAP97D1 MDH1B TCP11X1 TXLNB TMEM52 LMOD1 SGK1 KRTAP9-7 FAM25A TXK LRRC37A3 PRPF18 OTOS NPHP1 CYP2S1 CRYGA CFAP69 NPPB C12orf42 SPINK1 CLASP1 FAM237B SPATA4 CAMTA2 SCN11A TRIM62 RGPD4 C11orf65 CLEC18C LRRC66 MOK SPEF2 LOXHD1 LRGUK MPDZ ERO1B CIB3 CFAP57 VPS53 NT5C1B GSG1L C10orf90 SLC36A4 PPP1R27 TSPAN2 TMC1 CABP1 BDNF ZC2HC1C LRP2BP DEFB124 SKOR2 TRIT1 ZNF441 DNAI2 WDPCP TTC14 CFAP58 IFT172 GSDME RHOXF2 CFAP77 FBXW10B PLPPR5 HTR3B ESPN VSIG8 CA7 FBXO36 GJD2 ZNF318 ABCD2 DUXA NTPCR CYB5R1 FAAH2 TEKT2 CD164L2 MYOZ3 TREML4 DYNC2LI1 ZDHHC22 BBOF1 ATP6V1C2 ZDHHC21 DRC3 STAB2 ZNF512B FAM227B WFDC3 SYNJ2 MFHAS1 CIMIP5 HIC2 STARD10 KLHL8 TMEM270 BTG4 ARF3 GRID2IP C16orf96 RAB19 ZNF628 MGLL ZFHX2 LHFPL5 ZSCAN30 GLB1L3 IQCK INTU A1CF PHACTR2 ZMYND12 KISS1R EFCAB10 CRB2 DSCAML1 NCEH1 PCYT1A KRTAP5-1 CIMIP6 CALCOCO2 RNF149 MEIKIN ELFN2 DRC1 FAM81A IL2 SLC12A1 TAS2R9 CCDC110 SLC7A9 STRC SLC6A8 UBASH3B PIK3CA DGLUCY TMEM182 CFAP299 GPX2 ARMC2 CRYBA1 C16orf46 JHY HTR4 PRELP PDE6H PYGO2 BIRC2 DYTN CARNMT1 ARL5A CLIC5 MTHFD2 CFAP54 CAMK2N1 IL4 SEC14L3 ARHGAP44 HNRNPF SPATA6L UBXN10 IL23A MYO1H SLC2A14 PRKCSH DTNA TCP11X2 KCNH6 PSG9 LPCAT3 POU2AF2 SIRPG SDR42E2 CCDC69 LMLN EN1 C1orf232 MFNG ALDH3A2 ZSCAN1 AK8 JADE2 SMPX WFDC13 FCN3 PRKCQ SCNN1A MYCBPAP DCTN1 PYY C1orf141 TSPAN13 PLIN5 GPR6 CCRL2 GTSF1 NBEA C11orf52 EFR3B SMIM35 CFAP263 MAP2K3 CIMAP1B APLF INSC SYT5 CD5L ABTB2 ATP4B LDLRAD1 CLRN1 SPINK8 TMEM158 ATP13A1 PSEN2 EIF2S3B POPDC1 INO80B CHRNA1 ABCG8 CLCA4 ZNF473 GCKR HCAR3 CEP126 FER1L6 C8B NUP153 DYRK2 NOX5 ANKK1 LRRC37B BMAL1 ROPN1L SLC38A8 MYH13 DDX56 SLC67A2 DLK2 MINDY4B BAIAP2L2 EPS8L2 FLYWCH1 IL18R1 BTBD16 MMEL1 MNAT1 FAM120B CELA3B SLC4A5 C6orf118 DNAJB13 ZNF778 LRTOMT CTXND2 MNX1 FAM107B PTPN21 IFNLR1 AP3M2 PITHD1 TMCO6 TMEM255B PLEKHF2 CFAP300 TRPA1 DLG2 SMIM18 TNNI3K C10orf53 ZNF19 CLEC18A NEB CCDC78 MC1R GRM6 QDPR PTBP1 C3orf52 FBXO15 IL21 ADRA1A FUT3 SGCG CIMIP4 PLA2G4E CFAP206 LVRN RBM24 ARFGEF1 OSBPL3 PGPEP1L TMEM101 MAP7 ZNF444 NDFIP2 CFAP46 MIPEP CPO SPSB4 SYTL3 COQ8A AGK C5orf47 ZFAND4 CTXN1 MINDY4 PKIB CLEC12B CDKL4 PDE11A CFAP73 OTOF CHRNE ETNK1 GUCA1C SOHLH2 MAJIN IGFBP2 CYP4B1 GPLD1 TERB1 HHLA2 AEN TCERG1 ALKBH5 DMAP1 SULT1C3 NPHP4 GDF9 CCDC181 MATCAP2 SRPK3 PLAA CCDC33 DUSP15 C13orf42 RXFP2 GRXCR2 AAGAB SLC9A2 ARMC3 FAM131A DRD4 EMX1 CDK20 FCRL4 SLCO4C1 SPA17 CD1D TFDP2 OR7C1 LRRC53 BPIFB2 SLC5A7 ATG9B CRH GMCL1 LCA5L FCHO1 LHX3 PTGES3L RASD2 OR1D2 LMOD2 AP3S1 GSTM4 TNFRSF6B TSEN2 TJP2 ZNF543 CPSF4 TRHR IFT54 ZNF214 SPEF1 TREM1 OR6A2 MT-ND3 DRC5 OR2C1 GCSAM NOL4 DNAH6 PASK LRP8 ATOH1 ZNF474 COG1 TTC24 KLRC2 SCGB3A2 KLHL41 FCRL2 GAL3ST1 CLTA RIIAD1 SPATA2L BAIAP3 ABCA10 KLRC1 GNG8 CFAP184 DLGAP4 CCDC170 GLB1L2 LACTB2 TMEM234 CAMK1G CFAP74 PREPL TM7SF3 SAMTOR KANK1 POPDC3 FSTL4 COLQ BICDL2 PLA2G10 GRID1 SLC22A31 FBXO16 TMEM63C KLK12 CDH26 IFT74 MOB3B SLC8A2 NECAB3 ERCC6 IP6K3 ALLC DEF8 SNAPC1 OPA3 FAM86B1 GRIK5 KLHL33 ANKRD42 NAALADL1 ABCA9 C2orf80 VASH2 CLVS1 TMEM41A CCDC195 HOMER2 WNT8A GSG1L2 NBEAL1 SNX33 DYNC2H1 TMEM74 MORN3 ZNF844 NPIPB15 ADAD1 ENC1 RAB11FIP3 TEX48 TMEM108 BRIP1 CFAP410 TPM1 OXR1 SMPD2 CABP2 OSBP CPA5 HLA-DQA2 ZNF620 CNGA3 KIAA1549 LRRC27 EQTN SSMEM1 HES2 DGKZ PGM2 ASNS KCNS3 ABCC11 SHTN1 TP73 PGA5 ACSL6 TG TIPE1 JAG2 FGF5 ATP2A1 TMEM183A TTC39B GDPD4 POU2AF1 LCN15 ERICH3 COXFA4L2 ADGRV1 OR2AG2 PTRH1 LRRC73 CCPG1 TTC12 IQUB PTPRQ KLHL10 ATP2B2 GPR156 GPR101 OGDHL SEC14L5 KDM4B PPIL6 CLDN18 ENKUR SYT14 SPAG6
Column: 41593_2026_2432_MOESM2_ESM.xlsx-Supplementary_Table_2-Unnamed_33

Genes (98): SYT6 SYT12 HLA-DQB2 VEPH1 SCML1 LHFPL1 RGS4 ATP10B ZP1 ARK2C TCN1 PALLD RIPK2 SH3RF1 ITGA8 SLC35D2 TMEM229B FAM107A CORIN CSTPP1 KLK2 PPP4R4 ERRFI1 NIPAL4 FAM222A RAD51AP2 TOX3 PROP1 NEDD4L RFPL3 TMOD1 SERPINA10 RASGRP1 HS3ST3A1 NPC1L1 ITPR2 NPY COL6A5 UNC93A MPPED2 RLBP1 FOXA2 AGR2 KIAA0040 SORBS2 DMRTC2 TMEM202 GBP6 RAET1G DRD5 PXDNL TSSK1B DPF3 ANKS1B GPR37 SORL1 CELA1 RGR TRPV4 OTOL1 TENM4 ZNF705G ANKRD6 RPUSD1 GPR151 OOSP4B GAD1 ARHGEF6 IL22RA2 RFLNB FGF23 ERBB4 SLC30A10 CATSPERH DSTYK OOSP2 CDC14A PABPC1L2B SLC6A14 WNT7A PRR15 SORCS1 NLRP5 LACTBL1 ADAM19 DEFB123 ST8SIA2 AGR3 OTOP1 F3 SLC34A2 MEGF10 PLEKHH1 FKBP1C USP17L2 DQX1 SLC36A2 CARMIL1
Column: 41593_2026_2432_MOESM2_ESM.xlsx-Supplementary_Table_2-Unnamed_34

Genes (297): GABRB2 LTO1 MRPS11 PRKCG PLA2G1B SERHL2 NHLRC4 CYREN HNRNPAB TEX29 SLC35F6 IL2RA MRPL10 PSG2 PGA3 TAS2R10 ZNF660 OVOL3 PTER KRABD2 HPSE2 PATE4 TIGD3 TLDC2 TMEM51 RASGRF1 CLTRN USB1 HNF1A NUTM2F ANXA8 DIABLO HCRTR1 EEFSEC SACS SLC5A1 CA6 ESS2 PNMA6F FAM163B GABRA6 MOS GNB1L ITPKA GPRIN2 TCHH DHODH ALYREF HELB FICD ETNPPL MARVELD3 S100P CFAP68 SLC44A3 HEATR4 MRPS33 TFAP2C CCDC163 SULT2B1 SAP30L NSMCE4A RNF223 CYP2D6 CYP2R1 CCDC116 PET117 TP53RK FAM169A AKR1C4 SEC11C ESRP1 OR9A4 SLURP2 POLG DSPP DCBLD1 GABRG3 MMP11 MAK16 TBC1D3 PVALB CTSV WNT6 MRGPRF ZNRF3 IFI27 PCDHB3 RABIF TNIP1 CSHL1 SLC25A28 CALHM4 UBQLN3 CLDND2 WRN ADH1B TTC39C HAO1 HJV RTL10 PVRIG AOX1 CTU1 HESX1 MCM2 POMGNT2 DES CYP3A43 PLA2G3 DUOX2 B3GNT6 TEX35 RBM20 ART5 SH2D1B GIPC2 IL20RA PBOV1 GRWD1 SLFN12 ALKAL2 MYZAP PAIP1 ANG PLPP2 DHCR7 GMPPA ADRA1D FAM181B DAPL1 QTRT2 MCM5 MMP12 UBL7 ASB4 EXOSC4 ZNF841 ZNF107 VWA2 NUDT10 RBM34 YIPF7 PSG5 NR2C2AP CTNNB1 FAM153A SMIM3 ACER1 CLDN2 NOG HOXC4 ZW10 C19orf25 PFN4 GIN1 IRF1 BCL10 KLRG2 XPO7 AMDHD1 TECRL SLCO1B3 KREMEN1 PSG4 JMJD4 KDM2B SQOR TLCD3A BSPH1 CD70 FOLR3 SCG2 C15orf40 KLK6 CCDC127 SLBP AZGP1 ATRIP HSDL1 GLYCTK RHOC PSG11 SLC25A30 GPS1 BYSL TAS2R46 MAD2L2 ZNF99 FAF1 NR5A1 SNX12 ZNF737 GPAA1 NUP210 ZC3H10 FABP4 CCT2 ARSJ LIN7C PEF1 GRAMD2A PEX11G SHLD1 BEND3 SACK1H TNS4 FYN DLX3 ERVMER34-1 SMIM41 TP53I11 F8A1 SRRD CD274 OARD1 NTSR1 PLAAT5 SDC2 TFAP4 DSP CEMIP2 NDUFS7 TSEN15 TIAM1 ZNF891 ZNF608 DNAJB7 TIGD2 PPP1R15B FUOM HOMEZ RCCD1 LKAAEAR1 NOTUM SMPDL3B CPB1 HSD3B1 ABHD6 SERPINA12 ZNF564 DR1 RAVER1 SH2D7 GTPBP6 LSMEM2 PRODH NRL ZKSCAN8 CALN1 SPRYD7 HSD3B7 UPF3B TOP3B E2F1 TMEM100 LRRC4C PRSS54 ARHGAP32 PSG6 C12orf71 ADAMTSL2 RIMOC1 RHBDL3 GARIN2 SNAI3 MCM7 CCL25 MCCD1 SLC22A7 NUBP2 TRAPPC3L ADGRG7 BCAS3 CH25H CDKN2A RPS6KA4 DEFB134 QRICH2 PDIK1L ETV6 FNDC8 SLC16A1 CYP19A1 TSPAN15 HEPN1 PPIC ADRA2A ASMT OR13A1 GLDC NPIPB8 PIGW CEACAM7 AIRE GALM ACTR8
Column: 41593_2026_2432_MOESM2_ESM.xlsx-Supplementary_Table_2-Unnamed_35

Genes (198): TMEM176B TMUB1 TMCC3 FAM120AOS NXPE4 DLX2 HS3ST6 KLHL40 C20orf203 LINGO2 NUDT19 IL15RA GFOD1 SMIM36 IDH1 KCNG1 SCGB1A1 NDST2 TGM6 CAPRIN2 TMEM229A DIO3 COL4A6 OR1M1 NLRP6 FADS6 PRPSAP1 NPAS2 ETV4 RET SLC26A4 RBM48 CHST6 ZBTB9 PLA2R1 CALHM3 TNFRSF12A SLC7A2 CCIN DDX60L CACNG1 MRPL58 ANAPC15 PDGFRL SLFN5 DTX1 TBX1 PSG8 VPREB3 CCND1 TRAM1L1 PHOX2A CACNA1F KCNN4 RAB41 FMR1 SPINK2 CTXN2 GABRQ NKIRAS2 DDO TTLL4 CSNK2A2IP ZBTB14 SPATA25 MIEN1 PCDHGC4 PGF OAS3 ATP11C TMEM177 CCDC85C AQP4 ACTL7B ALDH1A2 C9orf57 OR13G1 GPR52 NKX3-1 EXO5 ADPRH SNX24 GASK1A RASEF IL19 AIFM1 HOXA4 SYCP3 PAGE4 NAT1 TRMU ETV7 SELENOV TBR1 SMC1B PIWIL3 ARMCX5 LRP4 LIN28A SHD LIPE IFI30 CAPN8 HAPLN2 POLR3K TIMM22 HSD11B1 OR2T8 GPR146 IGSF1 TOMM20L BRDT ANKRD61 ACTMAP C2orf15 SCRIB LYSMD1 GPR87 ARHGAP36 CXorf65 DLX5 ERGIC2 TAS1R3 CD5 GPRC6A NUTM1 PADI6 ITGB5 ETV5 RADX MIXL1 IFT70A PSAPL1 ZAN SPACA5 SIK2 CD52 NPC1 INPP5J TMIGD2 C6orf47 EIF4EBP2 GRIN2A KBTBD4 GDPGP1 RTP4 KLK3 CLDN1 FAM13A TTC36 BCAP29 CENPB MAGEA10 IDO1 B3GNT3 MASP1 OR2H2 NUTM2B PRKAG3 PARP8 CCNI2 HOPX BFSP2 NIF3L1 SAAL1 DLG1 CELSR1 SLC46A2 GEMIN6 NAALADL2 PRRG3 DLX6 OOSP3 SEL1L3 B4GALT6 CNGB3 TUBA8 ZNF385B TRPM3 GSDMA PVALEF DDX41 SPATA12 OR5B2 TACSTD2 DNASE2 BCL2L10 SPIB SPRY1 ERLIN2 TMSB15A SPATS1 GNG7 SLC35G3 BCKDHA OR2A5 IL10 FOXP1
Column: 41593_2026_2432_MOESM2_ESM.xlsx-Supplementary_Table_2-Unnamed_36

Genes (185): A2ML1 PRR36 ACOT6 G0S2 MKRN2 EPCIP ARPC4 CCDC9 GRHL3 CLDN34 SNAPIN FSCN2 CCDC9B TOR3A VWA5A RILP FMC1 KRT78 ZBTB12 ZNF835 THRSP CDC26 TIMM10 TMEM102 AQP1 RETN THTPA SERPINB2 PKD2L1 SLC10A3 PAX1 DHDH ETFB MIGA2 PRRT1 WDR1 SEPTIN14 C17orf78 COX7A1 TRIM68 SLC35G6 RNF5 ADGRA1 AWAT2 MUSTN1 TNFSF13 CLIC3 IDI2 RTL8B TRMT6 BEST3 JMJD8 ITGA3 ZNF524 TIMM10B ARHGAP40 MRPL17 ICAM4 ATP4A ZNF396 CCDC73 BNIP5 TINCR PCDHA6 PROX2 AIFM3 MT3 FKBP6 FUZ STAP1 APOC2 QPCTL PEX11A SPAG4 PCDHB7 UQCRHL ZFP92 TACR2 IDH3G ZNF843 COX7B2 TBL3 ZKSCAN2 SPINK9 TMEM271 RAB40AL LGALS4 TGM1 CCL19 JDP2 S100A16 C1QL1 ANGPTL3 FAM86B2 ROMO1 CCDC61 EIF5AL1 BAD KRABD3 TMEM125 KRT4 YDJC SLC39A3 CCNB3 FABP7 AMN TMEM121B HSPBP1 POF1B PSMG3 HIGD1A PRB1 DHRS11 THBD SLC25A1 SCRN2 SFN DUOXA1 SYNDIG1L ALAS2 IL1RN TSR3 TCP11 PITX3 ZNF205 SWSAP1 CHCHD7 BTN3A2 TAS2R5 PRSS53 KRT13 IL17B CYB5R2 TPTE PHETA2 TMEM203 TUBG1 C1orf105 PARS2 ICAM5 YARS2 TMSB15B LOXL4 PRPS1 TNFRSF4 ALX3 SAXO5 HGH1 LDHAL6A ANKRD18A MUC16 PDXP CYP2W1 RNF227 FAM90A26 DVL2 UTS2B KLKB1 DEFA3 CDHR2 B3GALT6 TAS1R1 F8A3 KCNJ14 RETSAT C1orf116 NPIPA7 FAM3D MIEF1 C11orf68 LYPD3 TRIM7 PCDHGA7 UNC5CL MT1E PNMA5 ZNF705B TMEM225B OR51M1 COL27A1 PEAK3 ESYT3 UPK1B RRP36 SEC14L4
Column: 41593_2026_2432_MOESM2_ESM.xlsx-Supplementary_Table_2-Unnamed_37

Genes (132): DYNAP ACSL1 FAT3 NET1 KRT32 INCA1 DEFB135 AJUBA BMERB1 NBPF19 TERT KLB INSL5 ACOT4 APBB2 KLHL2 CENPVL3 OR2T12 CCN1 NECTIN2 HECTD4 DNAJC5G ZXDA ODAPH VOPP1 SPINK4 TEPSIN DBH GPHA2 CFHR1 TENT5B TUBA3E QRFP MYMK NOTCH2NLC NPIPB9 NTSR2 NR4A1 PRAC2 RASSF5 HAMP TSGA10IP TM4SF19 IHH ZNF296 ITLN1 OR2A42 PCDHB6 HNF4A SRD5A2 MED13L NOTCH2 RPRML ALDOB CYP2B6 SLC4A3 FOSL1 ACKR5 OR1A1 UPK3A MICAL2 IL13RA2 TES CTAGE9 AWAT1 ALDH1L1 C9orf50 DIPK1A LRCH4 RNF148 TLN2 ARFGEF3 IRF2BPL UGT2A3 GPRC5A TSSK6 GAPDHS LRRC8E PHLDA2 MRAP CEMP1 SRF PDLIM3 CXCL16 MRPL38 ZNF488 DEFB136 UBE2H LAMP3 KANK4 KCNQ5 B3GNT9 ANO9 TMEM61 ERBIN MYADM OPLAH ARL14EPL NBPF10 TSPAN19 AMIGO3 OR5B12 IFIT1B NOS2 UBL4A ME1 NOTCH2NLA RAD21L1 HMGCS2 USP28 ROR1 BTNL3 CIDEC COL14A1 FOXS1 SCUBE2 MRGPRX3 SYNDIG1 KRT20 HEPH ZACN PKLR PER1 NOX3 DPPA3 TEKT5 SERPINA3 FBXW10 FBXL18 ARAP2 PRSS16 SCRG1
Column: 41593_2026_2432_MOESM2_ESM.xlsx-Supplementary_Table_2-Unnamed_38

Genes (149): DACT2 XKRX ACOD1 GDF7 EBLN2 NLRP8 PLEKHA7 MTUS1 OTC CATSPER3 RPS27L SPHK2 C19orf33 ST3GAL1 FAM209A ZKSCAN1 POLR2M DNAJC15 LRRC37A2 TBC1D3E C20orf144 PGLYRP4 PRSS37 MAOA AXIN2 FAM25C WNT3 MYO1E PARD3 SYTL5 GUCY1A2 LDHAL6B ADAT3 TAS2R39 PLEKHA5 KRT74 SLC1A1 SLC5A5 BFSP1 SFRP5 ASIC2 NTS IGFALS CER1 KIF25 OR52H1 NR4A3 MYOM2 TENT4A NSF OR2AJ1 XBP1 ARL17A LDHC OR4N2 PPP4R2 DUS1L MGST3 CHPF2 IL25 ST14 CXCL11 FA2H DOK6 PLAGL2 FBP2 ASPRV1 CYFIP1 CRYBG1 GPC6 EVI5 MYBPC2 EVA1C AMPH PBX1 WNT9B TM4SF20 HS6ST2 APOL4 DDI1 RETREG1 DNLZ NKAIN3 CARD14 LHFPL6 FAM149A C2CD4A BLOC1S3 FANCL EXT1 ASPDH C4A PATE3 PPTC7 SOX4 WNT10A CSRP3 LRRC37A IFI35 CCDC125 TAS2R20 PM20D1 RNF113A DPP4 ABHD3 GPD1 MYO5C C1QTNF9B ATOSA ERP44 CA8 ADAMTS17 ETV3L NTN1 SLC5A8 SLC35A2 OR2J1 RAPSN URB1 PNMA8B GOLGA7B FUT1 AGAP6 INO80C CBLN2 NXPH2 RORC SFTPA1 SPMIP7 CAB39L C11orf98 ABCC12 OR13C5 ADGRG6 ZFPM2 TENT5A SPACA3 GNGT1 PDE7A LRRC70 ARL17B JADE1 STIP1 SYT10 CNTNAP3B VRK2 ANO4 NUGGC GNB5
Column: 41593_2026_2432_MOESM2_ESM.xlsx-Supplementary_Table_2-Unnamed_39

Genes (192): STK16 PGAM1 SLC41A1 CCR3 CYP27B1 VCX ITGAV BNIP3L PIK3C2G BMP6 HLA-DOA BNIP3 TPPP2 ACP4 PLCZ1 SLC10A5 ZNF593 PI15 VGLL1 ZDHHC14 FAM76B PDCD2L MYL2 OTP NEXN NUDT15 CTRC TMSB4Y FGF9 GOLGA6B GPR21 RERGL SLC25A2 OR1I1 EIF1AD THAP7 TRH TAFA3 KLLN CCDC3 USH1G ANKRD30B ZNF343 NDUFC1 HOXC6 PTPN4 SLC26A9 KRT14 TXNDC8 FRS3 FERMT1 DBP PLCD3 FIGN ITGA2 NODAL BMPER HABP2 NFIB S100G ARTN NRAP HTR7 NPBWR1 MGAM2 OR9Q2 ZBTB32 TKFC ANKRD1 SYDE2 RHCG CCDC186 TXNDC17 POLR1C SLC30A2 PRAF2 ZNF774 ACSM3 OR2J3 TBX10 SERPINB13 P4HA2 KLF12 SBSPON GATA2 MGARP SPTLC3 KIRREL3 LMO4 ZFAND5 ERAS PAH CALML6 PRAP1 METTL1 MED21 PCBP1 OR9G4 PSTPIP2 DKK3 GOLGA6L6 SERTM1 ATG16L2 PCDHAC2 PTF1A FUT7 KLF16 ENO1 LY6G6C CABP4 BCL6 OCSTAMP GOLGA8S CYP39A1 CYP17A1 EDDM3A TVP23B TREX2 ADGRE3 GREM1 B3GAT1 CHAC1 CCDC190 SPATA31J1 GPR179 SMCO3 CKM KALRN ADARB1 RLIG1 ANKRD29 LENG1 TCF7L2 MYOCD LMBRD2 CUZD1 PAK3 RGS9 EHF NEDD9 APP STKLD1 SLC26A3 SMIM24 OR9Q1 CXCR5 HSD17B10 GM2A SFT2D3 SYNM TCAF2 ATOH8 SP6 SMIM23 OOSP1 BMP2 FKBPL RFX3 MYRFL OVCH2 CABS1 EXOC6B CTRB1 LRRN2 VRTN SEMA3E TPH1 CNIH1 VEGFA ATP6V1E2 RAB3IP CREB3L4 C1GALT1C1L RGS21 LSM1 RFXAP SEMA3D HPS6 MAP3K21 GNAI1 CTNND1 MAPK13 DHRS4 PCDHB8 TRIML2 GPR62 DOLK CNKSR3 DCLK2 ZNF684 NAGS LAMA3
Column: 41593_2026_2432_MOESM2_ESM.xlsx-Supplementary_Table_2-Unnamed_40

Genes (64): LCT PROZ GNMT CYP2C18 ZNF230 TNFRSF13B EID3 MAGIX YBX2 HMGB3 PLA2G2C RIMBP3C OR8J1 ZNF705D LPA ZC3H12A MMP9 ZBTB42 PPP1R3G PDE6A IL22RA1 POGLUT1 CD19 SCYGR4 ACR OR51Q1 ZNF619 ZMAT5 ZNF669 FAM180A KRTAP5-9 NPIPA3 ANKRD30BL CATSPERG TMCO2 ADAM21 TBC1D8 MAS1 CIDEB EPO MMP20 FOXD4L5 MS4A2 CRYGS CHCHD4 OR52N5 CPNE6 TM4SF4 FGF16 OR6F1 MS4A18 METTL27 C11orf91 TRIM72 CD79A CNTF OR56A1 KCNK7 ZC3H11A AGRP PABPN1L PHYHIP DNMT3L ROPN1
Column: 41593_2026_2432_MOESM2_ESM.xlsx-Supplementary_Table_2-Unnamed_41

Genes (171): ELOVL7 C8orf48 NTNG1 PAX2 ERFL RGMB AGBL5 GPRC5B POU5F1B NPHS2 PNMA6A CCNG2 RBM18 YKT6 GABRA2 MED7 ZNF76 PABPC3 C1orf146 SOX14 PASD1 XAB2 ORM2 UBE2U SERPINB7 USP18 LMO3 CRYGN CDH20 MRPL12 SMIM40 ZKSCAN3 CSTF2T OR2V2 METTL5 TMEM170A ODF4 LBHD1 BABAM1 MANF RASL10B PDF CDC50A SPMIP10 PIGO PRKRA PSMG1 OCM EDDM3B PSMD2 OC90 CNDP1 RAB33B FFAR1 MAGED4 MS4A15 PLPBP LIPT2 TXNDC5 RAB5IF TAS2R8 POLR3F FAM174A RBM7 PLXNA4 NCR2 POMC PUS3 TM4SF5 PRKAA2 DEFB108B MRPL18 AKTIP GAL3ST2 LMOD3 BCAS2 ERF VPS13A PCSK4 SPNS2 POMT2 LRATD2 CUL2 SMNDC1 MYEOV UBQLNL THOC3 MLST8 BLACAT1 ATIC NEK8 TMEM81 TMEM82 TAS2R43 TIMM8A RAP1GAP2 CTAGE15 FAM24B DNAH8 DND1 NOL6 MKNK2 ABCG5 HELZ2 NUDT11 HTD2 HAO2 LNX1 TANC1 GTF2H1 YPEL4 LRFN3 LRIT3 PTK6 TRAPPC13 PSPN YPEL5 ZNF736 OR10K1 ATP2C1 CYB5R3 PLLP UQCR11 UBA1 NQO1 PLGLB2 MCIDAS CLDN22 SPINT3 OR3A1 LCMT2 SLC25A35 FAM240A KLRF2 ODF1 ICOS ABCA2 TMEM80 BCL2L11 ANKRD31 CNFN ETV2 NRIP3 ZIM3 YJU2 TKTL1 ALOX15 ASB13 PADI2 CCR8 ADH6 BPHL CCT8L2 IRS4 CCDC43 AHSP TAS2R7 CCDC137 TMEM79 ZNF674 WDR55 FABP1 VCPIP1 ZNF792 SPR PDCL3 TMEM129 RNASE10 POLR2F ABCB7 HELQ
Column: 41593_2026_2432_MOESM2_ESM.xlsx-Supplementary_Table_2-Unnamed_42

Genes (37): TRIM55 PAX7 HBE1 EPB42 COL25A1 MYL1 HAND2 ATP1B4 HBZ RPS29 SLN HSPB3 PEG10 SLC4A1 MYH7 GATA4 DES RPL21 ALAS2 C1QL2 RPS15A MYBPH TRIM10 RPS27 MBNL1 TRPS1 CSH2 GJA1 MYH3 EPHA3 SIM1 OR2M2 XIRP1 TSC22D2 MYH8 SPTA1 MYF5
Column: 41593_2026_2432_MOESM2_ESM.xlsx-Supplementary_Table_4-Unnamed_1

Genes (19): SLC1A2 NDP HLF RSPO4 WNT2 CCDC192 COLGALT2 ADAMTS12 CLMP FMO3 DAAM2 PRICKLE1 GSN GGTLC2 HNF4G INPP4B CABP5 IGSF10 ZNF385D
Column: 41593_2026_2432_MOESM2_ESM.xlsx-Supplementary_Table_4-Unnamed_2

Genes (60): PKHD1 RHEX PNLIP TTR MT1G PGLYRP3 PF4V1 FGG UBA52 GDF3 PIGR PSORS1C2 FGB SERPINA4 SERPINA1 AHSG GGTLC3 PAEP RPLP2 RPL28 SFTA3 CXCL6 AADAC ACSM2B GC RPS17 TPT1 CTAG2 DEFB1 HNF1B DRC11L EXOC3L4 APOH TMEM252 NR0B2 APOA1 FOXA2 APOA2 RXFP1 RPL36 ITIH1 SLCO1B3 RNF39 OR2K2 MT1H ADGRG4 F13B HCAR3 FAM9A NLRP4 CCDC198 SERPINA6 HMGCS2 FGA NKX2-1 APOC3 LIPN F9 PAH EEF1A1
Column: 41593_2026_2432_MOESM2_ESM.xlsx-Supplementary_Table_4-Unnamed_3

Genes (148): ADD3 CASS4 SPRY4 PLPP3 SLC25A37 EXOSC9 MXRA8 JMJD1C ASIP PTGIS RNF2 XPNPEP2 SMAD5 PLCD4 PCDH18 NHEJ1 NAA38 CLEC4A VCAM1 EMILIN3 DACT1 MEP1A TUBB NR3C1 TAB2 ASPN RGS13 PTH2R STK32C MAP2K6 CHRNA5 GLT8D2 MAPRE2 SLC66A3 PKD2 PCCA AGMO CTSC KDELR2 ZNF420 CHCT1 POU3F4 CHD9 ZIC2 OLFML3 SRD5A3 DNM1 LGALS1 GNG12 MCM6 MXRA5 TMEM154 ANTXRL SLC32A1 LAMA4 CBLB RMP24 CLYBL GLI1 CACNA1G DPT ATP10D ARHGAP28 CAMLG SLC47A1 FAM110B SPRED2 SCN2B PYGO1 ETV1 CD3E PTCHD1 CPNE3 MEOX2 ZCCHC24 SLC1A4 OGN ZFHX4 ZIC5 FOXQ1 TPBG DOK5 SYNPO2 PGAP1 CXCL12 NKD2 LAMA1 CMTM1 PRKD3 RIPPLY1 COL6A1 COL3A1 BRF2 TGFBI BPI TDRD3 NT5E KCTD10 TSPAN11 EGFL6 FOXD1 MLLT3 EPC1 S1PR2 CMBL KBTBD11 FRZB TMEM132C APELA FKTN ZNF704 ANPEP CYP1B1 KIF16B PDSS1 PEX2 FBXO8 TRIL FOXC1 TMTC4 LEPROT IRAK3 ECI2 ARID3C CDKL5 LRP1 FZD10 ABCB4 SBF2 PGRMC1 TMEM200C RORA CCND2 RBMS3 NEK3 ASCC3 MFAP2 WIF1 KLRC3 BLID ACTG2 KCNK2 PDHX MARCKS CEP83 CDCA7 KIAA1210 SSPN
Column: 41593_2026_2432_MOESM2_ESM.xlsx-Supplementary_Table_4-Unnamed_4

Genes (481): PAK2 GGT5 FGD6 FAM110D GRAPL DNASE1L3 KLF2 TNFRSF10B ZDHHC3 SLC35F2 CASP10 RB1 APLN KLF4 FLVCR2 SELE MMRN2 MMP28 ADAM15 FOXL2 TSC22D3 RAPGEF3 RAMACL PIP5K1C EYS TM4SF1 FGD5 EML3 HOXD4 GIMAP2 MAFF CA5A DOCK6 CDA VIP FOXL2NB PROCR PARP12 EPAS1 N4BP3 NIBAN2 FAM241A ABI3 NOVA2 EPHB4 TAL1 LRCH1 NR5A2 TNFSF10 RAMP2 PRND TPM4 FOSL2 PRKCH GRAP ARHGAP29 HLA-A PDE2A ICOSLG CLEC3B DPEP1 FOXF1 LRRC32 GASK1B CLEC14A EXOC3L2 MOB2 FAR2 CLIC4 FIGLA PXDC1 HHEX PRKD2 COL15A1 FAM43A MALL FAM78A CEACAM19 CHST7 ACER2 SMURF2 ETS1 CDC42BPB BLCAP THSD1 RSU1 ZBTB46 F2R VASH1 GNB4 MROH2B GNAQ SLC12A5 RASIP1 TMEM233 MSN CCDC141 PDE10A TTLL2 BCAR1 A2M DUSP1 LIMS3 PON3 SLC38A5 PLVAP TNFRSF10D RPS6KA2 TMEM204 ENTPD1 TMC7 SULT1B1 PALD1 LXN FLT1 ACVR1 PTK2 BHLHE40 NOS3 KDR KCNE3 ZNF467 EMP1 SPRY3 ACVRL1 CCDC85B GAB1 FMNL3 JUP FLT4 NPDC1 MAP4K2 RP1 HYAL2 SOCS3 SPAAR PECAM1 PLA2G4C JPH1 MGST2 ESAM HLA-E PDGFB TGM2 BMPR2 ST8SIA6 ERICH4 SNRK PTPRB TAOK2 CD40 NOX4 HTRA1 ELF4 DEPP1 LIMS2 LIMS1 ABCG2 SH3TC1 TSPAN5 RNF145 FCHO2 MYRIP KANK3 TTYH2 MLKL FBXO39 EXOC3L1 DENND2C TACC1 EGFL7 ADORA2A BCL6B MAPK11 SIPA1 LUZP1 ARHGAP18 YES1 HYAL1 GIMAP1 CD93 PIM3 SULT1C4 AP2A2 KLHL5 KIF13B CMTM3 PLEKHA1 MAP3K11 PPM1F LDB2 FLI1 PML USP31 MMRN1 CLEC1A DGKH OSMR RGCC MYH9 ABCA4 ROBO4 SRARP CAPNS1 DLL4 CDK17 MCU OIT3 FSCN1 SSH1 ZNF799 FAM9C SMTN MAP3K3 RAPGEF1 TMOD3 IL6ST CETP QRFPR SPTBN1 SELP GALNT18 STAT3 SCARF1 TBXA2R SHROOM4 SOX17 IQSEC1 IGFBP4 CASP4 MRPS22 GIMAP8 SAMD9L DAPK3 CASKIN2 VSIG2 HLA-B LMO2 PLXND1 KLF6 TIE1 WFS1 ECSCR PEA15 GDPD5 TBCD TCF4 IL4R ABCB1 GPHRB ITPR3 SOX7 FAM124B CD99 DENND3 SMAGP TEK CCNY LMCD1 ABHD17A PALMD ARHGEF15 LHX6 TRIO MEF2A CHRM3 ANKRD40CL CD55 CD34 TTC13 GJA4 PLSCR4 ERAP2 TNK2 WWTR1 C1orf115 PIK3R6 RBMS2 ADGRL4 CAV1 TBC1D3F ATP8B1 TMIGD1 DIPK2B SHB SHANK3 SH3BP5 NRP2 RPA4 CPNE2 GOLGA8M TNFRSF10A WASF2 VAV3 EXOC6 ESYT2 RASGRP3 MFSD2A TNXB SRL FHL2 TLNRD1 HDAC7 SMIM20 BTNL9 UTRN ALPK3 RELB ELOVL5 APOL3 ARHGAP27 MYCT1 KL GRB10 SETD7 ZNF436 MMP25 DIPK1B GIMAP5 SIK1 CDH13 PRCP ICAM2 TCF15 ZFYVE28 RHOA LDLRAP1 ITPRIP PVR PLCG2 TAF1C KCNN3 GPSM3 CRIM1 CLDN5 GIMAP4 TSPAN9 SOX18 PDZK1IP1 HSPB9 USHBP1 EFCC1 EDN1 CC2D2B LRRC8C IL27RA DOCK4 NOD1 PODXL OR5AU1 CCNYL1 SYNE3 STK17A DIAPH2 EHD4 PTPN12 ALPL NPIPB5 CXCL1 CLIC2 FHOD1 NOSTRIN TSPAN14 ITGA5 CHST12 HLX ITPKB KLF3 LRRFIP1 LDLR ENG ARHGAP31 TDRD10 NOTCH4 HEG1 TRAF7 CAVIN2 S1PR1 CARD8 TTN LONRF3 HOXD3 FGR HSPA12B RAMP3 RASAL2 PTCHD4 KIF26A SPTLC2 SEC14L1 RASSF3 A4GALT DYSF GRK5 C2CD4B FRMD8 ST8SIA4 HAPLN3 ANGPTL8 PARVB SHE SLC5A4 APLNR NIBAN1 COTL1 MRTFB ANO2 ADGRF5 AGAP3 GNG11 SLC2A1 ACTR3 ITM2A TSPAN18 MSRB3 TECPR1 TMEM235 SLC2A3 DNAJC18 HOMER3 PPP1R13B PTPRM ARAP3 PCDH12 GNAI2 EGLN1 ITSN2 ADM CCM2L CARD10 CCL16 DOCK9 NLRP12 ELK3 PON2 PITPNA RHOB HOXA3 HSPG2 FOXO1 CDH5 PREX2 PRRG1 TMEM44 NLRC5 VWF ESM1 IL32 PIEZO1 KITLG NLRC3 DUSP6 RFX8 TRIM47 JAM2 GIMAP6 RAB11FIP5 ADCY4 SLC29A1 CAVIN1 CEACAM21 ZNF366 SHISA5 PPP1R16B BTNL8 NHERF2 LATS2 PPP2R5A CCR4 GPIHBP1 IL33 DUSP5 TM4SF18 CORO1C RASSF2 GIMAP7 PREX1 HOXB3 KIAA1671 EOGT GBP4
Column: 41593_2026_2432_MOESM2_ESM.xlsx-Supplementary_Table_4-Unnamed_5

Genes (12): ADAM29 BPIFB3 NMUR2 KHDC3L GPX6 FOXD4L3 HOXD10 OR4D1 GSTT4 OOSP3 RELN NWD2
Column: 41593_2026_2432_MOESM2_ESM.xlsx-Supplementary_Table_4-Unnamed_6

Genes (251): CDH6 C16orf82 SPATA20 BRK1 CYTL1 C1orf54 POLR2K CLIC1 PABPC5 TRIQK LRATD1 LGALS2 CNTN1 MARVELD1 FAM240C TTC6 MS4A8 LIN7A MZT2B SLC26A2 PIAS3 LTBP4 VPS13B B4GAT1 NECAB1 TJP1 SNRPB2 TRO OXER1 MCFD2 KDELR1 GABPA ARL4A ZNF862 PLEKHH2 PAGR1 PRDM6 RPS21 SLC25A46 OXGR1 STOM GLRX MKX UQCRB AP2M1 FGF14 PCDHB15 COX18 NDUFB2 DCHS1 RPS25 COX6A1 B3GALNT1 ROBO2 SH3BGRL TMEM218 MEGF6 MORN2 FAM89B SNAI1 CTDSP2 PLEKHF1 ILK FLNC MTERF4 SUN3 ABCE1 IL13 OR51A7 MERTK KLF9 TMBIM6 LPAR1 RPL34 SUMO2 RCBTB2 RPS12 CHST2 RIPPLY3 ZNF280D SCUBE1 FBXO24 RHOBTB3 ORAI3 ATP1A2 NDNF AMOTL1 IPO4 RABAC1 VCPKMT C10orf71 ARHGAP20 EDEM3 LIX1L EXOC1L CDH9 SH3D19 USP46 DDX1 DPPA4 HCAR1 LEF1 EPHA7 ZNF335 BCHE BTBD19 COL13A1 S100A4 ALDH1B1 CCN3 RIC1 C6orf120 CSGALNACT2 MLX RRAGA CHAD GYPE UBL5 CST3 OR51E2 F10 UTP20 GAL DCTPP1 TWIST1 ZFP1 ANKRD36B ZBTB37 PDRG1 POU3F1 MAGED2 STRIP2 PDE7B NBAS SNCAIP BLTP1 ESD TLL2 SERPINE2 CPN2 OPALIN WSB1 SERINC2 SLC60A1 PUS10 LAPTM4A AGO3 RRAS TMBIM4 TMTC2 ENOSF1 CD81 NEUROD4 FLRT2 FOXF2 TMSB10 PDGFRA EML4 EMILIN2 FAP TBC1D21 GPR162 MRPS5 DDX60 PLOD2 VPS36 TAF2 LAMTOR3 MAP1LC3A JAK3 PDLIM4 MIPOL1 QTMAN NKX6-1 CREB5 DYNLL1 MMP26 MDFI CRTAP CDO1 ADARB2 NDN SRM MYL12A PBX4 COA3 C8orf88 ADGRA2 POU3F3 STK3 SNAP25 SP5 LPIN2 CFL1 MTMR2 CDK6 NDUFB6 AK6 COLEC10 DCTN3 ZNF280C ACO1 ACTG1 S100A6 TNPO1 CPED1 ZBTB11 WDR83OS HSP90AA1 BTBD3 CPD SSBP2 POLR3B HNRNPA1L3 BTG3 SCAND1 NADK2 FBLN1 PIP5K1B CNTNAP2 OPRL1 EN2 TMEM220 RPL4 KCNT2 CD302 GSTM3 TXN ETDA ROBO1 PLK2 MRFAP1 TGFBR3 DZIP1 MAGEH1 VEGFC SELENBP1 GRM5 PCOLCE OR5K1 EMCN GSTM5 OR51L1 AMPD2 CINP BMP5 RBM43 JCAD ERICH2 OSR2 PTX3
Column: 41593_2026_2432_MOESM2_ESM.xlsx-Supplementary_Table_4-Unnamed_7

Paper: PMC13724278 (part 4 of 12)
